Paper: PMC12754221
Gene lists read by software from the paper's tables and supplementary files (Rummagene). Names were converted to human gene symbols, whatever the organism studied; row order is not kept.

Column: main.nxml-Table_1-GENE
Genes (5): BAX BCL2 GAPDH MMP2 MMP9
